Paper: PMC11045791
Source: Rummagene, which extracts columns of genes from supplementary tables. Genes are given as human symbols even where the study used another organism, and not in the table's order.

Column: 41531_2024_Article_703.nxml-Table_2-Gene_Symbol
Genes (25): EP300 FBXO7 GNPTAB MCOLN1 ATG4C MAPT TSC1 ACMSD PINK1 MCCC1 LAMP3 BAG6 HDAC6 HIP1R SMPD1 NPC1 GAK BLOC1S1 CTSD GBA1 APP HTT LAMP1 GALC ACP2

Column: 41531_2024_703_MOESM1_ESM.pdf-0-Gene_Symbol
Genes (42): BST1 PRKCD HDAC6 HIP1R MAP1LC3A GSK3B SYT11 STUB1 CCDC62 APP PRNP MAP1LC3B FBXO7 SNCA ACMSD CTSD MAPT BAX CRYAB ATG5 BECN1 HSP90AA1 LAMP3 HTT BAG3 HSPA8 LRRK2 EP300 GAK CDKN2A ATG7 SH3GLB1 ABHD5 BAG6 TFEB PSEN1 PINK1 LAMP2 STK39 HSPA5 MCCC1 HLA-DRB5

Column: 41531_2024_703_MOESM1_ESM.pdf-1-ACP2
Genes (39): CHMP3 USP33 ARSA ATG9A RAB7A GNPTAB BLOC1S1 ATG3 LAPTM4B TSG101 ATG4C RAB1A HGS HDAC1 ASAH1 SMPD1 TP53INP2 TMBIM6 MCOLN1 NPC1 TSC1 FLCN VCP GAA GALC VTI1B UBQLN1 RB1CC1 SNRPE ATG13 PSAP VPS39 ATP13A2 MT3 ULK1 SLC17A5 LAMP1 ATG4B PIK3R1

Column: 41531_2024_703_MOESM1_ESM.pdf-4-Gene_Name
Genes (62): CDKN2A MCOLN1 CCDC62 HLA-DRB5 HIP1R GAA LAMP3 ATG4B ATG13 TSG101 HSP90AA1 GSK3B BLOC1S1 RB1CC1 GALC BAX ATG4C GBA1 ACP2 NPC1 LRRK2 FLCN VPS39 HTT TSC1 PINK1 TFEB HGS HDAC6 ATG9A GNPTAB HDAC1 CTSD ULK1 ATG3 LAMP1 ASAH1 FBXO7 ACMSD VTI1B BST1 GAK SMPD1 HSPA8 PRKN APP ARSA BAG3 ABHD5 BAG6 PSAP LAMP2 ATP13A2 EP300 PIK3R1 MCCC1 LAPTM4B ATG7 CHMP3 UBQLN1 PRKCD MAPT

Column: 41531_2024_703_MOESM1_ESM.pdf-5-Gene_Name
Genes (21): VCP RAB1A STK39 VPS39 SMPD1 SNCA TP53INP2 RB1CC1 TFEB ULK1 PINK1 TMBIM6 TP53 TSC1 PRKCD PIK3R1 TSG101 PRKN PSAP USP33 NPC1

Column: 41531_2024_703_MOESM1_ESM.pdf-6-Gene_Name; 41531_2024_703_MOESM2_ESM.xlsx-Supp_S5-Top_Enriched_Variants-Gene_Name
Genes (26): HIP1R GNPTAB PINK1 GAK MAPT EP300 ACMSD MCCC1 ATG4C FBXO7 PRKN ACP2 BAG6 HTT GALC TSC1 NPC1 APP HDAC6 LAMP3 LAMP1 MCOLN1 SMPD1 GBA1 CTSD BLOC1S1

Column: 41531_2024_703_MOESM2_ESM.xlsx-Supp_S1-Gene_List-Gene_Symbol
Genes (83): BECN1 MAP1LC3B NPC1 GSK3B ATG5 MT3 EP300 SNRPE PINK1 STUB1 SNCA ULK1 GAK SYT11 ABHD5 ATP13A2 GAA HSPA5 FLCN HSP90AA1 LRRK2 CDKN2A HDAC1 CCDC62 VTI1B PSAP RAB7A TP53 HGS ACMSD MCCC1 LAPTM4B ACP2 LAMP1 TP53INP2 VPS39 TSC1 BAG3 PRKCD GNPTAB TFEB MAP1LC3A USP33 PIK3R1 VCP RB1CC1 SLC17A5 BAG6 HSPA8 ATG13 ASAH1 ATG4C STK39 LAMP3 CTSD UBQLN1 MCOLN1 BST1 HIP1R PRNP FBXO7 RAB1A TSG101 BAX CHMP3 ATG9A SH3GLB1 MAPT GALC APP HLA-DRB5 SMPD1 BLOC1S1 TMBIM6 PSEN1 LAMP2 ATG4B CRYAB ATG7 HDAC6 ARSA ATG3 HTT

Column: 41531_2024_703_MOESM2_ESM.xlsx-Supp_S4-All_Enriched_Variants-Gene_Name
Genes (70): HTT MCOLN1 ATG7 HSP90AA1 HLA-DRB5 GAA SNCA ULK1 STK39 HDAC1 ATG9A ABHD5 VPS39 VTI1B USP33 ATG13 RAB1A LRRK2 ATG4C TP53INP2 GSK3B ACMSD BLOC1S1 CTSD CCDC62 HDAC6 VCP BAG3 PINK1 MAPT ATG4B TFEB LAMP2 ATG3 ASAH1 FBXO7 HGS ACP2 NPC1 HSPA8 TSG101 SMPD1 PRKCD TMBIM6 HIP1R GNPTAB MCCC1 ATP13A2 CDKN2A PIK3R1 FLCN GALC LAMP1 TP53 RB1CC1 PSAP UBQLN1 GAK BAX GBA1 APP ARSA LAPTM4B LAMP3 TSC1 BST1 BAG6 EP300 CHMP3 PRKN
